Paper: PMC11493200
Source: Rummagene, which extracts columns of genes from supplementary tables. Genes are given as human symbols even where the study used another organism, and not in the table's order.

Column: mmc3.xlsx-Sheet1-Target_gene
Genes (9): TLR2 TLR8 TLR4 TLR7 IL6 CCL2 MMP2 TLR3 TLR5
